Gene lists read by software from the paper's tables and supplementary files (Rummagene). Names were converted to human gene symbols, whatever the organism studied; row order is not kept.

Genes (9): C3 CEACAM5 CEACAM6 CXCL5 FN1 GCNT3 MFAP5 SLC14A1 TGM2
Column: cimb-47-00455.nxml-Table_A1-Gene_Symbol

Paper: PMC12191821
